Paper: PMC10150516 (part 8 of 10)
Source: Rummagene, which extracts columns of genes from supplementary tables. Genes are given as human symbols even where the study used another organism, and not in the table's order.

Column: 13073_2023_1179_MOESM2_ESM.xlsx-endothelial_cells-Gene
Genes (2097): A1BG, A1CF, AAK1, ABCA5, ABCC8, ABCD3, ABHD12, ABHD14A, ABHD14B, ABHD2, ABI2, ABI3, ABLIM1, ACAA2, ACADVL, ACAT1, ACBD3, ACE, ACKR3, ACLY, ACOT13, ACP1, ACVR1C, ACVRL1, ACYP1, ADAMTS4, ADCY4, ADCYAP1, ADGRF5, ADGRL4, ADK, AFAP1L1, AFF4, AGPAT2, AGT, AHCYL1, AHI1, AHNAK, AIG1, AKAP11, AKAP13, AKAP9, AKIRIN1, AKR1A1, AKR7A2, ALCAM, ALDH1A1, ALKBH7, AMD1, ANAPC11, ANAPC13, ANAPC16, ANGPT2, ANGPTL4, ANKH, ANKRD11, ANKRD12, ANP32B, ANTKMT, ANXA2, ANXA6, ANXA7, AP1M2, AP1S1, API5, APLP1, APOH, APP, APPL1, APRT, ARF5, ARFGAP3, ARFGEF3, ARHGAP18, ARHGAP29, ARHGAP5, ARHGEF10, ARHGEF9, ARID1B, ARID4A, ARL1, ARL2, ARL3, ARL6IP1, ARL6IP4, ARL6IP5, ARMCX3, ARPC1B, ARPP19, ARRDC3, ARRDC4, ARX, ASAH1, ASCL2, ASH1L, ASPH, ASPHD1, ATF3, ATM, ATP13A3, ATP1A1, ATP1B1, ATP1B3, ATP2A3, ATP2B1, ATP5F1A, ATP5F1D, ATP5F1E, ATP5IF1, ATP5MC1, ATP5MC2, ATP5MC3, ATP5ME, ATP5MF, ATP5MG, ATP5MJ, ATP5MK, ATP5PB, ATP5PD, ATP6AP1, ATP6AP2, ATP6V0A1, ATP6V0B, ATP6V0C, ATP6V0D1, ATP6V0E2, ATP6V1B2, ATP6V1D, ATP6V1E1, ATP6V1F, ATP6V1G1, ATP9A, ATRAID, ATRX, ATXN10, ATXN2, AZI2, B2M, B3GAT3, BACE1, BACE2, BAG1, BAZ1B, BAZ2B, BBLN, BBX, BCAM, BCAS2, BCL6B, BCLAF1, BDKRB2, BEX1, BEX2, BEX3, BEX4, BEX5, BHLHE40, BLOC1S1, BLOC1S6, BLTP1, BLVRB, BMI1, BMP5, BMPR2, BNIP2, BNIP3, BNIP3L, BOLA3, BPTF, BRD10, BRD7, BRI3, BRI3BP, BSCL2, BSG, BST2, BTF3L4, BTG1, BTG2, BTG3, BUD23, C11orf58, C12orf75, C15orf61, C18orf32, C1D, C1GALT1, C1QL1, C1QTNF4, C1orf122, C1orf54, C21orf58, C2CD4A, C2CD4B, C5orf15, C8orf82, CACNA1A, CACNA1D, CACNA2D1, CACNA2D2, CACNB2, CADPS, CALCOCO2, CALCRL, CALM2, CALM3, CALU, CALY, CAMK2B, CAMK2D, CAMK2G, CAMK2N1, CAMLG, CANX, CAPRIN1, CAPZB, CARHSP1, CASR, CAV1, CAVIN1, CAVIN2, CBX3, CBX5, CBX6, CCDC107, CCDC186, CCDC28B, CCDC47, CCDC57, CCDC6, CCDC85B, CCDC88A, CCDC91, CCND1, CCND2, CCNG1, CCNI, CCNL1, CCT3, CD164, CD24, CD320, CD34, CD36, CD44, CD46, CD55, CD63, CD68, CD82, CD9, CD93, CD99, CD99L2, CDC37, CDC42, CDC42BPA, CDC42EP1, CDC42EP2, CDC42EP3, CDC42EP5, CDC42SE2, CDC50B, CDH1, CDH13, CDH5, CDK2AP1, CDK5R2, CDK6, CDKN1C, CDKN2B, CEBPD, CEBPZOS, CELF1, CELF3, CELF4, CEP126, CEP15, CEP57, CEP63, CERS6, CFAP36, CFAP68, CFAP97, CFC1, CFLAR, CHCHD10, CHCHD2, CHCHD5, CHD2, CHD6, CHD9, CHGA, CHGB, CHID1, CHLSN, CHM, CHMP1B, CHMP2A, CHMP3, CHPF, CHST9, CHURC1, CIAO2B, CIB1, CIRBP, CISD1, CISD3, CITED2, CKB, CLCN3, CLDN3, CLDN4, CLDN5, CLDN7, CLEC11A, CLEC14A, CLEC2B, CLGN, CLIC1, CLIC2, CLIC4, CLIP4, CLN5, CLOCK, CLTB, CLTC, CLU, CMAS, CMBL, CMC2, CMIP, CMPK1, CMTM4, CMTM8, CNBP, CNIH2, CNN3, CNPY2, CNTN1, CNTN4, COA3, COA8, COBLL1, COL15A1, COL18A1, COL4A1, COL4A2, COMMD3, COMMD6, COMTD1, COPB1, COPB2, COPE, COPRS, COPS2, COPZ1, COTL1, COX11, COX14, COX16, COX17, COX20, COX4I1, COX5B, COX6A1, COX6B1, COX6C, COX7A2, COX7A2L, COX7B, COX7C, COX8A, COXFA4, COXFA4L3, CPE, CPEB4, CPLX2, CPNE3, CPQ, CRB3, CRELD2, CREM, CRH, CRIM1, CRIP2, CRYBA2, CRYZ, CSDE1, CSRNP3, CST3, CSTF3, CTBS, CTHRC1, CTNNB1, CTSA, CTSB, CTSL, CTSZ, CUTA, CXCR4, CXXC4, CXXC5, CYC1, CYCS, CYLD, CYP26B1, CYP51A1, CYRIB, CYSTM1, CYYR1, DAAM1, DAB2, DACH1, DAP, DAP3, DBI, DCTN3, DCXR, DDIT3, DDOST, DDR1, DDRGK1, DDT, DDX17, DDX24, DEPP1, DGUOK, DHPS, DHRS2, DHRS3, DHX29, DHX36, DICER1, DIPK2B, DIRAS3, DLC1, DLK1, DLL4, DMAC1, DMKN, DNAJB1, DNAJB2, DNAJC12, DNAJC3, DNAJC4, DNALI1, DNM1, DNM1L, DNPH1, DOCK4, DOCK6, DPM3, DPP4, DPP6, DPP7, DPY30, DRAP1, DSG2, DSP, DST, DSTN, DTD1, DUSP1, DUSP26, DUSP3, DUSP6, DYNLL1, DYNLL2, DYNLRB1, DYNLT3, DYSF, DZIP3, ECE1, ECH1, ECHDC2, ECHS1, ECI1, ECSCR, EDF1, EDIL3, EDN3, EEA1, EEF1A1, EEF1A2, EEF1B2, EEF1D, EEF1G, EEF2, EEIG1, EFHD2, EFNA1, EFNB1, EFNB2, EGFL7, EGR1, EGR4, EHBP1, EHD4, EI24, EID1, EIF1AY, EIF1B, EIF2AK1, EIF2AK2, EIF3A, EIF3E, EIF3F, EIF3H, EIF3K, EIF3L, EIF4A2, EIF4B, EIF5, ELAPOR1, ELAVL4, ELF3, ELK3, ELL2, ELOB, ELP4, ELP5, EMC10, EMC7, EMCN, EMP1, EMP2, EMP3, ENG, ENO2, ENPP1, ENPP2, ENPP4, ENPP5, ENSA, EPAS1, EPC1, EPCAM, EPHX2, EPHX4, EPM2AIP1, EPRS1, EPS15, EPS8L2, ERBIN, ERG, ERG28, ERGIC2, ERGIC3, ERLEC1, ERLN, ERO1B, ERP29, ESAM, ESD, ESM1, ESYT1, ETFB, ETFDH, ETFRF1, ETNK1, ETS1, ETS2, ETV1, EVA1B, EXOC3L2, EXOC5, EZR, F10, F2R, F2RL3, FAAP20, FABP5, FAM110D, FAM120A, FAM162A, FAM167B, FAM174A, FAM229B, FAM3B, FAM3C, FAM43A, FAP, FAU, FBXL15, FBXO17, FBXO2, FBXO21, FBXO9, FBXW7, FERMT2, FEV, FFAR1, FIBP, FIS1, FKBP11, FKBP1A, FKBP2, FKBP3, FKBP8, FLNA, FLOT1, FLT1, FMC1, FMNL2, FNBP1L, FNDC3A, FNIP2, FOS, FOXA2, FOXP1, FOXP4, FRA10AC1, FRRS1L, FSCN1, FSTL5, FTH1, FTL, FUCA1, FUCA2, FUNDC2, FXYD2, FXYD3, FXYD5, FXYD6, G3BP2, G6PC2, GAA, GABARAP, GABRB3, GAD2, GADD45B, GADD45G, GALNT18, GAMT, GAPDH, GAS6, GASK1B, GBP4, GC, GCC2, GCG, GCH1, GCHFR, GCNT1, GCSH, GDA, GDAP1, GDF15, GDI1, GFPT1, GGA2, GHITM, GIGYF2, GIMAP4, GIMAP7, GJA1, GLG1, GLS, GMFG, GNAI1, GNAI2, GNAO1, GNAS, GNG10, GNG11, GNG2, GNG4, GNG5, GNPDA1, GNS, GOLGA2, GOLGA4, GOLGB1, GOLM2, GOLT1A, GOPC, GOSR1, GPAA1, GPBP1, GPC6, GPI, GPR4, GPRASP1, GPX2, GPX3, GPX4, GRAMD1A, GRAP, GRIA3, GRK3, GRN, GRSF1, GSE1, GSTA4, GSTM3, GSTO1, GSTO2, GSTP1, GSTZ1, GTF2H5, GTF2I, GTF3C6, GUCY1B1, GUK1, GYG1, GYPC, H1-2, H2AJ, H3-3A, H3-3B, H4C3, HACD3, HADH, HADHA, HAGH, HAX1, HCFC1R1, HDAC7, HDDC2, HDHD2, HDLBP, HEBP2, HECTD4, HELZ, HEPACAM2, HERPUD1, HES1, HEY1, HIC1, HIGD1A, HIGD2A, HILPDA, HINT1, HINT2, HIPK2, HIPK3, HLA-A, HLA-B, HLA-DRB1, HLA-E, HLTF, HLX, HMGB3, HMGCLL1, HMGN1, HMGN2, HMGN3, HMGN5, HMOX1, HNRNPA1, HNRNPAB, HNRNPC, HNRNPDL, HNRNPH2, HNRNPU, HOMER3, HOOK1, HOOK2, HOPX, HOXB5, HP1BP3, HPCAL1, HPN, HPRT1, HPS1, HSBP1, HSD11B1L, HSD17B10, HSD17B12, HSD17B14, HSP90AA1, HSP90AB1, HSPA1A, HSPA1B, HSPA4, HSPA9, HSPB1, HSPD1, HSPE1, HSPG2, HTATSF1, HTRA1, HUWE1, HYAL2, HYI, IAH1, IAPP, IBTK, ICA1, ICAM1, ICAM2, ID1, ID2, ID3, ID4, IDI1, IDS, IER2, IER3, IER3IP1, IFI16, IFI27, IFI27L1, IFI27L2, IFI30, IFI6, IFITM2, IFITM3, IFT22, IFT25, IFT57, IFT74, IGF1R, IGFBP2, IGFBP3, IGFBP4, IGFBP5, IGFBP6, IGFBP7, IKBIP, IL32, IL3RA, IMMP1L, IMPA2, IMPDH2, INA, INKA1, INS, INSM1, INSR, IRF2BP2, IRF6, IRS2, IRX2, ISCU, ISG15, ISG20, ISL1, ITFG1, ITGA1, ITGA2, ITGA5, ITGA6, ITM2A, ITM2B, ITM2C, ITPKB, ITPRIPL2, IVNS1ABP, JADE1, JAG2, JAK1, JAM3, JCAD, JSRP1, JTB, JUN, JUNB, JUND, JUP, KANK3, KAT6B, KCNE3, KCNJ3, KCNJ6, KCNJ8, KCNK1, KCNK16, KCNK3, KCNMA1, KCNMB2, KCTD12, KDELR1, KDM5A, KDR, KIDINS220, KIF12, KIF1A, KIF21A, KIF3A, KIF3B, KIF5B, KIF5C, KLF2, KLF3, KLHL41, KLHL42, KMT2A, KMT2C, KNOP1, KPNB1, KRT10, KRT18, KRT8, KRTCAP2, LAGE3, LAMA4, LAMB1, LAMC1, LAMP1, LAMP2, LAMTOR3, LAMTOR4, LAMTOR5, LAPTM4A, LARP1, LARP1B, LARS1, LAYN, LCORL, LDHA, LDHB, LDLRAP1, LGALS1, LGALS3, LGALS3BP, LGMN, LIMA1, LIMS1, LIN7B, LLGL2, LMAN1, LMAN2, LMBRD1, LMCD1, LMO1, LMO2, LMO7, LONP2, LONRF2, LOX, LOXL4, LPGAT1, LPP, LRATD1, LRBA, LRP11, LRPAP1, LRRC32, LRRFIP1, LSM3, LSM4, LSM5, LSM7, LUC7L3, LUZP1, LXN, LYL1, LYRM2, LYRM7, M6PR, MACF1, MACROH2A1, MAFA, MAFB, MAFF, MAGED1, MAGED2, MAGEF1, MAGEH1, MAGI2, MAL2, MAN1A1, MAN1A2, MAP1B, MAP1LC3A, MAP1S, MAP2, MAP3K13, MAP3K2, MAP7, MAP9, MAPK10, MAPK13, MAPK8IP2, MAPRE1, MAPRE3, MARCKSL1, MARVELD2, MBP, MCAM, MCRIP2, MCUB, MDH1, MDH2, MDK, MDP1, MEAF6, MEF2C, MEIS2, METRN, METTL26, METTL5, MGAT4A, MGLL, MGST2, MIA2, MICOS10, MICOS13, MIEN1, MIF, MIMS2, MLEC, MLF2, MLXIPL, MMP1, MMP24OS, MMRN2, MNX1, MOB1B, MOCS2, MORF4L1, MORF4L2, MORN2, MPC1, MPC2, MPHOSPH8, MPRIP, MRC1, MRFAP1, MRLN, MRPL21, MRPL23, MRPL27, MRPL3, MRPL40, MRPL41, MRPL42, MRPL51, MRPL54, MRPL57, MRPS18B, MRPS21, MRPS23, MRPS24, MRPS26, MRPS33, MRPS35, MRPS5, MRPS6, MSI2, MSL3, MSN, MSRB2, MT-ATP6, MT-CO1, MT-CO2, MT-CO3, MT-CYB, MT-ND1, MT-ND2, MT-ND3, MT-ND4, MT-ND4L, MT-ND5, MT-ND6, MT1F, MT2A, MTCH1, MTCH2, MTHFS, MTLN, MTMR7, MTRFR, MTSS1, MUC13, MXRA7, MYCBP2, MYCT1, MYEF2, MYG1, MYH10, MYH9, MYL12A, MYL12B, MYL6, MYL6B, MYO1D, MZT2A, MZT2B, N4BP2L2, N4BP3, NAA20, NAA50, NACA, NAP1L1, NAP1L5, NAPA, NAXE, NBDY, NBEA, NCAM1, NCOA7, NCOR1, NDFIP1, NDN, NDRG1, NDST1, NDUFA1, NDUFA11, NDUFA13, NDUFA2, NDUFA3, NDUFA5, NDUFA7, NDUFAB1, NDUFAF3, NDUFAF8, NDUFB1, NDUFB10, NDUFB11, NDUFB2, NDUFB3, NDUFB4, NDUFB5, NDUFB6, NDUFB7, NDUFB8, NDUFB9, NDUFC1, NDUFC2, NDUFS4, NDUFS5, NDUFS6, NDUFS7, NDUFS8, NDUFV1, NDUFV2, NDUFV3, NEBL, NEDD8, NEK1, NENF, NES, NEU1, NEURL1, NEUROD1, NFASC, NFIB, NFKBIA, NFU1, NGRN, NHERF1, NHERF2, NICOL1, NID1, NID2, NKX2-2, NKX2-3, NKX6-1, NMB, NME2, NME3, NME4, NMRK1, NNMT, NOL4, NOP10, NOP53, NOTCH1, NOTCH4, NOVA1, NPAS4, NPDC1, NPEPPS, NPM1, NPM2, NPNT, NPTN, NPTX2, NPW, NQO1, NR0B1, NR4A1, NR4A2, NRARP, NRCAM, NRDC, NRIP1, NRP1, NRP2, NRXN1, NSA2, NSD3, NSF, NSG1, NT5C3A, NUCB1, NUCB2, NUCKS1, NUDC, NUDT2, NUDT3, NUDT4, NUPR2, OARD1, OAZ1, OCIAD1, OCRL, OGFOD3, OLA1, ORMDL1, ORMDL2, OTULINL, P2RY6, P4HA2, P4HB, P4HTM, PABPC1, PAFAH1B3, PAK3, PALLD, PALM2AKAP2, PAM, PAPOLA, PAPPA2, PAPSS2, PARD6A, PARK7, PARM1, PARP1, PARP14, PARVB, PASK, PATJ, PAX6, PBX1, PCBD1, PCBP2, PCDH12, PCDH17, PCGF5, PCLO, PCM1, PCMT1, PCNP, PCNX4, PCP4, PCSK1, PCSK1N, PCSK2, PCYOX1, PDCD4, PDCD5, PDE10A, PDE3B, PDE4DIP, PDGFB, PDHA1, PDIA3, PDK3, PDK4, PDX1, PDXDC1, PDZD8, PEA15, PEBP1, PECAM1, PEG10, PELO, PEMT, PEPD, PERP, PET100, PFDN5, PFDN6, PFN1, PFN2, PGF, PGM2L1, PGR, PGRMC1, PGRMC2, PGS1, PHF3, PHIP, PHLDB2, PHPT1, PHTF2, PHYH, PIAS1, PIGK, PIGP, PIGT, PIM3, PIN1, PJA2, PKIB, PKIG, PKM, PLA2G12A, PLAAT3, PLAC8, PLAGL1, PLAT, PLAU, PLCB4, PLCE1, PLCXD3, PLD3, PLEC, PLEKHB2, PLEKHO1, PLIN3, PLOD2, PLP2, PLPP1, PLPP3, PLPP5, PLS1, PLS3, PLVAP, PLXND1, PMEPA1, PMM1, PMP22, PMVK, PNISR, PNKD, PNMA2, PNN, PNP, PNRC1, PODXL, PODXL2, POLD2, POLR2I, POLR2J3, POLR2K, POLR2L, POMP, PPA1, PPCS, PPDPF, PPFIBP1, PPIB, PPIC, PPIG, PPL, PPM1K, PPP1CB, PPP1CC, PPP1R15A, PPP1R16A, PPP1R1A, PPP1R2, PPP1R3E, PPP1R9A, PPP3CB, PPP4R3B, PPT1, PPY, PRDM1, PRDX1, PRDX2, PRDX3, PRDX4, PRDX5, PRELID3B, PREPL, PRKACB, PRKAG2, PRKAR1A, PRMT2, PROX1, PRPF8, PRR13, PRR14L, PRSS2, PRUNE2, PRXL2A, PSAP, PSD, PSMD8, PSME1, PTBP3, PTEN, PTGES2, PTMA, PTPN12, PTPN3, PTPRB, PTPRE, PTPRF, PTPRM, PTPRN, PTPRN2, PTS, PURA, PUS7L, PXDN, PYURF, QDPR, QKI, QPCT, R3HDM2, RAB11A, RAB11FIP1, RAB13, RAB14, RAB1A, RAB25, RAB26, RAB27A, RAB2A, RAB32, RAB3B, RAB3C, RAB3GAP1, RAB3GAP2, RAB3IP, RAB4A, RAB5C, RABAC1, RABGAP1L, RABL6, RACK1, RAD21, RAD23B, RAD50, RADX, RAI14, RALA, RAMP2, RANBP2, RAP1GAP, RAP1GAP2, RAPGEF5, RASD1, RASGRP3, RASIP1, RBBP7, RBCK1, RBIS, RBM17, RBM25, RBM26, RBM39, RBM47, RBMS1, RBP1, RBP4, RBP5, RBPMS, RBX1, RCAN3, RCN1, RCOR3, RDH11, RDX, REEP3, REEP5, REG1A, RETREG1, REV3L, RFLNB, RFX6, RGCC, RGS17, RGS2, RGS3, RGS4, RGS9, RHEB, RHOA, RHOBTB3, RHOC, RHOJ, RIC3, RILPL2, RIMBP2, RIMS2, RIN2, RIOK3, RIPOR1, RNASE1, RNASEH2B, RNASEK, RNASET2, RNF11, RNF130, RNF187, RNF19A, RNF8, RNMT, ROBO4, ROGDI, ROMO1, RPA3, RPL10A, RPL11, RPL12, RPL13, RPL13A, RPL14, RPL15, RPL17, RPL18, RPL18A, RPL19, RPL21, RPL22, RPL23, RPL23A, RPL24, RPL26, RPL27A, RPL28, RPL29, RPL3, RPL30, RPL31, RPL32, RPL34, RPL35, RPL35A, RPL36, RPL36A, RPL36AL, RPL37, RPL37A, RPL38, RPL39, RPL4, RPL41, RPL5, RPL6, RPL7, RPL7A, RPL8, RPL9, RPLP0, RPLP1, RPLP2, RPN2, RPP21, RPS10, RPS11, RPS12, RPS13, RPS14, RPS15, RPS15A, RPS16, RPS17, RPS18, RPS19, RPS2, RPS20, RPS21, RPS23, RPS24, RPS25, RPS26, RPS27, RPS27A, RPS29, RPS3, RPS3A, RPS4X, RPS4Y1, RPS5, RPS6, RPS6KA3, RPS7, RPS8, RPS9, RPSA, RRAGD, RRAS, RSBN1L, RSL1D1, RSL24D1, RSRC2, RSRP1, RTL8C, RTN1, RTN3, RTN4, RUFY3, RUNDC3A, RWDD1, S100A10, S100A11, S100A13, S100A16, S1PR1, SAMD11, SAMD5, SAP18, SAR1B, SARAF, SBDS, SC5D, SCAMP1, SCAND1, SCAPER, SCARB2, SCD, SCFD1, SCG2, SCG3, SCG5, SCGB2A1, SCGN, SCOC, SCP2, SCRN1, SDC2, SDCCAG8, SDF2L1, SDHC, SDSL, SEC11C, SEC14L1, SEC22B, SEC24D, SEC31A, SEC62, SEC63, SELENOK, SELENOT, SEMA3F, SEMA5A, SEMA6B, SEPTIN10, SEPTIN11, SERF2, SERINC1, SERP1, SERPINA1, SERPINB1, SERPINE1, SERPINE2, SERPINH1, SERPINI1, SERTAD1, SESN1, SESN3, SEZ6L2, SF3B2, SF3B5, SGCE, SGMS2, SGPP2, SH3BGRL, SH3BGRL3, SH3BP5, SH3GL2, SH3YL1, SHANK3, SHISAL2B, SHTN1, SIGIRR, SIL1, SIN3B, SIPA1, SKIC3, SKP1, SLC12A5, SLC16A9, SLC22A17, SLC25A1, SLC25A3, SLC25A36, SLC25A37, SLC25A39, SLC25A4, SLC25A5, SLC25A6, SLC29A1, SLC29A4, SLC2A3, SLC30A8, SLC30A9, SLC36A4, SLC37A4, SLC38A2, SLC38A4, SLC39A4, SLC39A6, SLC39A7, SLC3A2, SLC40A1, SLC43A3, SLC7A11, SLC7A14, SLC7A2, SLC7A8, SLC9D1, SLIRP, SLTM, SMAD1, SMAP1, SMAP2, SMARCA1, SMARCA2, SMC3, SMCO4, SMDT1, SMG6, SMIM14, SMIM22, SMIM24, SMIM26, SMIM29, SMIM30, SMIM7, SMOC1, SMPD1, SMS, SNAP23, SNAP25, SNCG, SND1, SNRK, SNRPD2, SNRPF, SNRPN, SNU13, SOCS3, SOD1, SOD2, SON, SORBS2, SORL1, SOX18, SOX4, SOX6, SP100, SPAG16, SPARC, SPARCL1, SPATS2L, SPC25, SPCS1, SPCS2, SPINK1, SPINT1, SPINT2, SPRY1, SPRY4, SPSB1, SPTBN1, SREK1IP1, SRGN, SRP14, SRP54, SRP9, SRPRA, SRRM1, SRRM2, SRSF11, SRSF5, SSBP2, SSBP4, SSR1, SSR2, SSR3, SSR4, SST, SSTR2, SSU72, SSX2IP, ST13, ST18, ST8SIA3, STARD10, STAT1, STAT3, STBD1, STC1, STING1, STK16, STMN1, STMN2, STMN3, STOM, STUB1, STX16, STX1A, STXBP1, STXBP6, SUB1, SUCLA2, SUCLG1, SUCO, SUGP2, SULF2, SUMF2, SUMO1, SUMO2, SURF1, SURF2, SURF4, SVIL, SVIP, SWAP70, SYNE4, SYNGR4, SYNRG, SYP, SYT11, SYT13, SYT14, SYT4, SYT5, SYT7, TAF10, TAF7, TAGLN2, TAGLN3, TAMALIN, TAOK1, TAX1BP1, TAX1BP3, TBC1D15, TBCA, TBCB, TBL1X, TCAF1, TCEA1, TCEAL1, TCEAL2, TCEAL3, TCEAL4, TCEAL5, TCEAL8, TCF25, TCF4, TCIM, TCP11L2, TCTN1, TDP2, TEAD1, TECR, TENT5A, TENT5C, TERF2IP, TESC, TFF3, TGFB1, TGFB1I1, TGFBR2, TGFBR3L, TGOLN2, THBD, THBS1, THOC2, THOC7, THRAP3, THYN1, TIE1, TIMM13, TIMM17B, TIMP1, TIMP3, TINAGL1, TIPARP, TIPE1, TLE5, TLK1, TM2D3, TM4SF1, TM4SF18, TM4SF4, TM7SF2, TM7SF3, TMA7, TMBIM4, TMBIM6, TMCO1, TMED10, TMED3, TMED4, TMED5, TMED6, TMED7, TMED8, TMEM106B, TMEM106C, TMEM126A, TMEM141, TMEM147, TMEM14A, TMEM14B, TMEM14C, TMEM160, TMEM167A, TMEM176A, TMEM176B, TMEM196, TMEM204, TMEM205, TMEM208, TMEM219, TMEM230, TMEM233, TMEM236, TMEM238, TMEM255B, TMEM258, TMEM263, TMEM37, TMEM45B, TMEM50A, TMEM54, TMEM59, TMEM60, TMEM61, TMEM88, TMEM9, TMF1, TMOD1, TMOD3, TMSB10, TMSB4X, TMX4, TNFRSF21, TNFRSF4, TNIP2, TNRC6A, TNRC6B, TNS1, TOLLIP, TOMM20, TOMM34, TOMM6, TOMM7, TOP1, TOX3, TP53I11, TP53I13, TPD52, TPM3, TPP1, TPPP3, TRA2B, TRAPPC1, TRAPPC2L, TRAPPC4, TRAPPC5, TRIM44, TRIP11, TRIQK, TRMT112, TRNP1, TSC22D1, TSEN15, TSLIG1, TSPAN1, TSPAN13, TSPAN14, TSPAN2, TSPAN3, TSPAN7, TSPO, TSPYL1, TSPYL2, TSPYL4, TSTD1, TTC19, TTC3, TTC39A, TTC8, TTLL7, TTR, TUBA1B, TUBA1C, TUBA4A, TUBB6, TUNAR, TUSC3, TUT4, TXNIP, TXNL4A, TZMP1, U2SURP, UACA, UBA52, UBALD2, UBB, UBE2H, UBE2J1, UBE2K, UBE2S, UBL3, UBL5, UBQLN2, UBXN1, UBXN4, UCHL1, UCN3, UFC1, UFL1, UGP2, UNC13A, UNC5B, UNC80, UPF3A, UPP1, UQCC2, UQCC5, UQCR10, UQCR11, UQCRB, UQCRFS1, UQCRH, UQCRQ, URI1, UROS, USF2, USH1C, USO1, USP11, USP34, UTRN, UXT, VAMP2, VAMP5, VAMP8, VAPA, VAT1, VBP1, VDAC1, VDAC2, VEGFA, VEGFB, VGF, VIL1, VIM, VKORC1, VPS13A, VPS13C, VPS28, VPS41, VWA1, VWA5A, VWF, WAC, WASHC3, WASL, WBP11, WDR83OS, WNT4, WSB1, WWTR1, XBP1, XIAP, XPO1, XRCC5, XRCC6, XRN1, YBX1, YBX3, YES1, YIF1A, YIPF2, YIPF6, YPEL3, YPEL5, YWHAE, YWHAQ, ZBED11, ZBTB41, ZC3H14, ZC3H15, ZC3H6, ZCRB1, ZDHHC4, ZEB1, ZFHX3, ZFP36, ZFP36L2, ZFPL1, ZFR, ZFTRAF1, ZHX1, ZKSCAN1, ZMAT2, ZMAT3, ZMYND8, ZNF24, ZNF292, ZNF331, ZNF33A, ZNF395, ZNF483, ZNF580, ZNF593, ZNF638, ZNF688, ZNF706, ZNF91, ZNHIT1, ZRANB2
